Paper: PMC8318865
Gene lists read by software from the paper's tables and supplementary files (Rummagene). Names were converted to human gene symbols, whatever the organism studied; row order is not kept.

Column: mmc5.xlsx-178_ISGs_gene_set_of_SLE_PBMC-Ensembl_Id
Genes (165): ACOX1, ADAP2, AHNAK, AIM2, AKIRIN2, APOBEC3A, APOBEC3F, APOBEC3G, ARHGAP26, AZI2, BAZ1A, BIRC3, BLVRA, C3AR1, CALHM6, CARD16, CASP1, CASP4, CAT, CCND3, CCNDBP1, CCR1, CD36, CD58, CD86, CDKN1C, CLEC2B, CLEC7A, CLN8, CR1, CXCR2, CYBB, CYP1B1, DDX60L, DENND2D, EGR1, EIF2AK2, EIF4E3, EPSTI1, FCGR1A, FCGR3B, GADD45B, GBP1, GCA, GMPR, H2AC6, HCK, HERC5, HLA-DOB, HSP90B1, HSPA1A, HYCC2, IFI16, IFI27, IFI30, IFI44, IFI44L, IFI6, IFIT1, IFIT2, IFIT3, IFITM1, IFITM2, IL1RN, IQSEC1, IRF7, ISG15, ISG20, JAK2, JUN, LAP3, LGALS9, LGMN, LILRA2, LILRA5, LILRB1, LMO2, LYN, MAX, MCL1, MNDA, MS4A4A, MX1, MX2, N4BP1, NAGK, NAMPT, NAP1L1, NCF1, NEXN, NFIL3, NMI, NT5C3A, NUCB2, NUDT3, OAS1, OPTN, PARP8, PARP9, PDXK, PHLDA1, PILRA, PLA2G12A, PLAAT4, PLAC8, PLSCR1, PPM1K, PRSS23, PRXL2A, PSMB9, RAB8B, RABGAP1L, RNASE2, RNASE6, RNF149, RNF213, RPL14, RSAD2, S100A12, S100A8, S100A9, SAMD9, SAMD9L, SAMHD1, SCPEP1, SELL, SETX, SGK3, SIDT1, SIGLEC1, SLC16A3, SLC7A7, SLFN5, SMCHD1, SP100, SP110, SPCS3, SPTLC2, ST8SIA4, STAT1, STAT2, STX11, TAP1, TCF7L2, TFEC, TLE4, TLR1, TLR2, TMED2, TMEM140, TMEM50A, TMEM62, TNFAIP2, TNFSF10, TNFSF13B, TRIM22, TRIM38, TYMP, UBE2L6, UNC93B1, WARS1, XAF1, XRN1, ZC3HAV1, ZNFX1

Column: mmc5.xlsx-178_ISGs_gene_set_of_SLE_PBMC-Gene_Name
Genes (171): ACOX1, ADAP2, AHNAK, AIM2, AKIRIN2, APOBEC3A, APOBEC3F, APOBEC3G, ARHGAP26, AZI2, BAZ1A, BIRC3, BLVRA, C3AR1, C8orf44-SGK3, CALHM6, CARD16, CASP1, CASP4, CAT, CCND3, CCNDBP1, CCR1, CD36, CD58, CD86, CDKN1C, CLEC2B, CLEC7A, CLN8, CR1, CXCR2, CYBB, CYP1B1, DDX60L, DENND2D, EGR1, EIF2AK2, EIF4E3, ENDOD1, EPSTI1, FCGR1A, FCGR3B, GADD45B, GBP1, GCA, GMPR, H2AC6, HCK, HERC5, HLA-DOB, HSP90B1, HSPA1A, HYCC2, IFI16, IFI27, IFI30, IFI44, IFI44L, IFI6, IFIT1, IFIT2, IFIT3, IFITM1, IFITM2, IL1RN, IQSEC1, IRF7, ISG15, ISG20, JAK2, JUN, LAP3, LGALS9, LGMN, LILRA2, LILRA5, LILRB1, LMO2, LYN, MARCKS, MAX, MCL1, MNDA, MS4A4A, MX1, MX2, N4BP1, NAGK, NAMPT, NAP1L1, NCF1, NEXN, NFIL3, NMI, NT5C3A, NUCB2, NUDT3, OAS1, OPTN, PARP8, PARP9, PDXK, PHLDA1, PIK3R2, PILRA, PLA2G12A, PLAAT4, PLAC8, PLSCR1, PPM1K, PRSS23, PRXL2A, PSMB9, RAB8B, RABGAP1L, RNASE2, RNASE6, RNF149, RNF213, RPL14, RSAD2, S100A12, S100A8, S100A9, SAMD9, SAMD9L, SAMHD1, SCPEP1, SELL, SETX, SGK3, SIDT1, SIGLEC1, SLC16A3, SLC7A7, SLFN5, SMCHD1, SOD2, SP100, SP110, SPCS3, SPTLC2, ST8SIA4, STAT1, STAT2, STX11, TAP1, TAP2, TCF7L2, TFEC, TLE4, TLR1, TLR2, TMED2, TMEM140, TMEM50A, TMEM62, TNFAIP2, TNFSF10, TNFSF13B, TRIM22, TRIM38, TYMP, UBE2L6, UNC93B1, WARS1, XAF1, XRN1, ZC3HAV1, ZNFX1

Column: mmc5.xlsx-42_ISGs_gene_set_of_LN_kidney-Ensembl_Id
Genes (41): BTN3A3, C3AR1, CYBB, EIF2AK2, HCK, HERC6, HPSE, IFI16, IFI27, IFI30, IFI35, IFI44, IFI44L, IFI6, IFIH1, IFIT1, IFIT3, IFITM1, IFITM2, ISG15, ISG20, LYN, MS4A4A, MX1, MX2, NMI, OAS1, OAS2, OAS3, PARP12, PDK4, PLSCR1, PSMB8, PSMB9, RTP4, S100A8, STAT1, TLR2, TRIM22, UBE2L6, XAF1

Column: mmc5.xlsx-42_ISGs_gene_set_of_LN_kidney-Gene_Name
Genes (42): BTN3A3, C3AR1, CYBB, EIF2AK2, HCK, HERC6, HPSE, IFI16, IFI27, IFI30, IFI35, IFI44, IFI44L, IFI6, IFIH1, IFIT1, IFIT3, IFITM1, IFITM2, ISG15, ISG20, LYN, MS4A4A, MX1, MX2, NMI, OAS1, OAS2, OAS3, PARP12, PDK4, PIK3R2, PLSCR1, PSMB8, PSMB9, RTP4, S100A8, STAT1, TLR2, TRIM22, UBE2L6, XAF1

Column: mmc5.xlsx-31_common_ISGs-IFI44L
Genes (30): C3AR1, CYBB, EIF2AK2, HCK, IFI16, IFI27, IFI30, IFI44, IFI6, IFIT1, IFIT3, IFITM1, IFITM2, ISG15, ISG20, LYN, MS4A4A, MX1, MX2, NMI, OAS1, PIK3R2, PLSCR1, PSMB9, S100A8, STAT1, TLR2, TRIM22, UBE2L6, XAF1
